Gene lists read by software from the paper's tables and supplementary files (Rummagene). Names were converted to human gene symbols, whatever the organism studied; row order is not kept.

Genes (38): BCL6, CCL2, CCR7, CCR8, CD163, CD19, CD68, CD79A, CD86, CEACAM8, CSF1R, FOXP3, GATA3, GZMB, HLA-DPA1, HLA-DQB1, HLA-DRA, IL10, IL13, IL17A, IL21, IRF5, KIR2DL1, KIR2DL3, KIR2DL4, KIR2DS4, KIR3DL1, KIR3DL2, KIR3DL3, MS4A4A, MT-CO2, STAT1, STAT3, STAT4, STAT5A, STAT5B, STAT6, VSIG4
Column: 41598_2024_53265_MOESM3_ESM.docx-0-Gene_markers; 41598_2024_53265_MOESM4_ESM.docx-0-Gene_markers

Paper: PMC10837156
